Paper: PMC9774001
Gene lists read by software from the paper's tables and supplementary files (Rummagene). Names were converted to human gene symbols, whatever the organism studied; row order is not kept.

Column: fonc-12-1059513.nxml--Interactor
Caption: The following chapter summarizes proteins for which interaction with MAP4K4 was experimentally validated ( **Table 2**)  Summary of interactors and substrates of MAP4K4ARP2EB2EzrinFARP1IQSEC1LATS1/2MLK3PYK2PKCθPP2ARAP2RadixinSTRN3STRN4STRIP1TRAF2UbiquitinVASP
Genes (11): STRIP1 MAP3K11 TRAF2 STRN3 PTK2B FARP1 RAP2A IQSEC1 MAPRE2 PTPA VASP
